Paper: PMC4599908
Source: Rummagene, which extracts columns of genes from supplementary tables. Genes are given as human symbols even where the study used another organism, and not in the table's order.

Column: pgen.1005526.s012.xlsx-TableS4-ChEA_Analysis_of_Clusters; pgen.1005526.s009.xlsx-Table_S4-ChEA_Analysis_of_Clusters
Caption: used to identify potential transcription factors that may occupy the genes within each cluster (**S4 Table**)  ChEA analysis of WT clusters.(XLSX)  Click here for additional data file
Genes (35): TAL1, EP300, HOXB4, SOX2, CUX1, MITF, POU5F1, NFE2L2, CLOCK, MYC, CCND1, E2F1, CREM, LMO2, FLI1, RUNX1, GFI1B, SPI1, STAT4, STAT3, IRF8, CREB1, FOXA2, KDM5B, MYCN, KLF1, E2F4, EGR1, GATA1, CDX2, ZFX, KLF4, GATA2, MEIS1, MYB

Column: pgen.1005526.s015.xlsx-TableS7-ChEA_Analysis_of_Clusters; pgen.1005526.s009.xlsx-Table_S7-ChEA_Analysis_of_Clusters
Caption: genes in both clusters are established targets of GATA–1, TAL–1, and/or KLF–1 transcription factors (**S7 Table**)  ChEA analysis of WT vs. Foxo3 -/- clusters.(XLSX)  Click here for additional data file
Genes (13): FLI1, KLF1, SPI1, CREM, TAL1, GATA2, MECOM, CUX1, EP300, PPARG, GATA1, SOX2, STAT4

Column: pgen.1005526.s009.xlsx-Table_S8-Overlap_of_FOXO3_direct_targets_from_Eijkelenboom_et_al_with_clusters_R_and_Q; pgen.1005526.s016.xlsx-TableS8-Overlap_of_FOXO3_direct_targets_from_Eijkelenboom_et_al_Molecular_Systems_Biology_2013_with_clusters_R_and_Q
Caption: reproduced the levels and patterns of gene expression in each group (S1B Fig and **S1 Table**)  Raw RNAseq Data.(XLSX)  Click here for additional data file
Genes (221): RESF1, ARHGAP17, HBP1, MTURN, TCF12, ZNF117, VAMP8, TSPAN1, OPTN, JMJD1C, KLF5, MICAL2, AGO4, SCARA3, AKR1C3, ST3GAL4, CYP2S1, TSPAN8, RRAS, LIPH, CDR2, TOB1, ZNF92, ARRDC3, LY6G6D, HPGD, DUSP5, RHOBTB1, ABHD3, LGR5, RETREG1, SEC14L1, AFF4, TMOD1, NEU1, CORO1A, IRS2, GOLPH3, SLC43A2, GDA, VSIR, BTG1, DUSP6, SESN3, IL22RA1, TFPI, HNMT, SNAP23, ETHE1, TGFA, SPTLC2, LY6G6C, SLC1A1, TJP2, CD59, TM4SF1, UCP2, TNS4, TST, CHN2, NEDD4L, NXPE2, NT5C2, ARHGEF12, LITAF, SORL1, RTN3, TRAK2, ABCC5, RAB25, DOCK8, ITM2B, RAB9A, HERPUD1, FMNL2, SNX9, RAB30, FXYD3, CCNG2, DPYSL2, MBTPS1, ARHGEF2, SLC7A8, PNRC1, GLCCI1, ANG, S100P, MAX, FBXO30, ABCA4, GRAMD1C, DAAM1, GCNT1, GADD45B, KLK10, BACH1, KLF6, BCL6, TP53INP2, GOLPH3L, MEAK7, SPRY4, IFIT2, TGFBR2, COXFA4L3, ATG14, ANKRD1, TNFSF10, LPXN, NECAP2, EDN1, PMAIP1, ICA1, KBTBD3, RIOK3, RNF122, PCMTD1, BCL10, NUDT4, CYP4F3, AMIGO2, BICDL1, CD177, SMPDL3A, MED25, FBXO34, ZNF792, PDZK1IP1, TOR1AIP2, FLACC1, DDI2, PARD6B, ATP8A1, RAB43, FBXO32, STING1, CYSTM1, PRR15, SELENOP, ERBB3, LGR4, UBE2D1, TUBA1A, ALDH3A1, IER3, CLTB, WDR45, JAK1, TMCC3, ERO1B, CDC14A, THBS1, BRWD1, SYNE2, MXD1, LURAP1L, ATXN1, MXI1, C6orf141, RICTOR, TNFAIP8, TCP11L2, REG4, ARHGAP29, AHNAK, SLPI, GM2A, ALPP, ITLN2, SPINK1, MOAP1, MAML3, CLU, FGL2, CDC34, B4GALNT3, PTTG1IP, NEBL, AVIL, CRIPT, MYADM, BTNL3, PFKFB4, CITED2, AGR2, ASB7, RALGPS2, TMPRSS4, CBLB, SLC16A5, PLCG2, CYP39A1, LFNG, MEGF9, AKR1C2, FOSL2, CYP3A7, ZMAT2, KIAA0040, GDF15, SLC2A10, CD55, AFF1, UBE2H, DAPK1, RERE, TNFRSF21, ACP3, RNF19A, HSD17B11, FOXP1, ARL14, GSN, GPR137B, ITGB8, TNFSF15, PIK3CA, WBP1L, IGF1R, TMEM59, MAGI1

Column: pgen.1005526.s009.xlsx-Table_S8-Unnamed_2; pgen.1005526.s016.xlsx-TableS8-Unnamed_2
Caption: reproduced the levels and patterns of gene expression in each group (S1B Fig and **S1 Table**)  Raw RNAseq Data.(XLSX)  Click here for additional data file
Genes (43): ARHGEF12, RIOK3, RNF19A, TOR1AIP2, TRAK2, CDR2, RICTOR, FBXO30, TCP11L2, FBXO34, NXPE2, FOXP1, DPYSL2, IRS2, PIK3CA, MBTPS1, ZMAT2, RALGPS2, RNF122, PDZK1IP1, DDI2, UBE2H, RAB30, TSPAN8, WDR45, ARRDC3, OPTN, ERO1B, TMOD1, CLU, AFF1, RAB43, UCP2, LPXN, HBP1, CBLB, GOLPH3L, GDA, SESN3, SLC7A8, SLC43A2, MXI1, GLCCI1
